Paper: PMC6197280
Source: Rummagene, which extracts columns of genes from supplementary tables. Genes are given as human symbols even where the study used another organism, and not in the table's order.

Column: 41467_2018_6908_MOESM4_ESM.docx-0-Gene_Name
Caption: Mass spectrometry resulted in the identification of 150 nucleus proteins co-immunoprecipitated with dTALE protein (**Supplementary Data file**)  Supplementary data file
Genes (151): SSRP1, NPM3, SNRPA1, RBM3, SALL4, PCBP2, RPRD1B, LRRC47, EIF5AL1, EIF4A3, PIN4, SMU1, BRD4, NUP153, SMARCD1, C19orf53, PHGDH, XRN2, ZNF207, XRCC6, ARID1A, SUMO1, TPX2, NAT10, XPO1, HMGB2, CLIC1, SRSF5, NIPBL, HNRNPA3, PYM1, MCM4, SPIN1, SMC3, H2AZ2, BANF1, BOLA2, ACTN4, PRPF8, MCM7, JMJD1C, SF1, EMD, PSMB1, RAN, U2AF2, TCEA1, RBBP7, DTD1, MAT2A, PRPF31, SF3A1, CBX3, HMGN3, HDAC2, PSMA5, STIP1, YBX1, RTRAF, H3-3A, MBD3, RRP9, POU5F1, IGF2BP3, IK, RIF1, CTBP2, NUP93, H3-3B, HMGN4, ERH, GART, SERF2, HNRNPA2B1, WDHD1, RBMXL2, MSH2, DDX42, MAGED2, ECPAS, TXN, MSH6, HMGN2, SOX2, UBE2L3, PHF5A, LIN28A, SSBP1, BUB3, SALL2, HMGN5, NCBP1, RPL3, ELAVL1, CSRP2, RCC2, TP53BP1, RPS19, MCM5, NUP50, SMARCA4, PSMA8, NAP1L1, PRPF40A, MCM6, SF3A3, FKBP3, APEX1, CIRBP, POU6F1, TPR, HMGA2, SNRNP200, SMARCC1, WBP11, POLDIP3, NUDT21, NACA, SSB, MKI67, MDN1, RANGAP1, FBL, SUB1, HMGN1, ILF2, PSMC1, HSPB1, KDM1B, YWHAH, MCM2, EEF1B2, RBM10, SART3, DPF2, SMARCB1, CDC5L, EEF2, SRSF3, PPP1CA, EIF5A, ACIN1, YWHAE, BOLA2B, CACYBP, DNAJC8, PTBP1, SOD1, CCNB1, IGF2BP1, XRCC5
